Gene lists read by software from the paper's tables and supplementary files (Rummagene). Names were converted to human gene symbols, whatever the organism studied; row order is not kept.

Genes (18): BGN CHAD COL11A2 COL1A1 COL1A2 COL4A5 COL5A1 COL5A3 COL7A1 COL9A1 KRT3 MAP1A OLFML3 REST SERPINC1 SERPINF1 TRPS1 TTN
Column: pnas.2523901123.sapp.pdf-8-Unnamed_1

Genes (31): ACTB AHSG ALB APOA1 CHAD CLEC3B COL1A1 COL1A2 COL2A1 COL3A1 COL4A4 COL5A1 COL5A2 COL9A1 DCN DPT F2 HBA1 LUM NUCB1 OLFML3 OMD PROC PROS1 SERPINC1 SERPINF1 SPARC SPP1 SPP2 VIM VTN
Column: pnas.2523901123.sapp.pdf-9-Unnamed_1

Genes (19): AHSG BGN CHAD CLEC3B COL11A2 COL1A1 COL1A2 COL2A1 COL3A1 COL4A5 COL5A1 COL5A2 COL5A3 COL9A1 OLFML3 OMD SERPINC1 SERPINF1 TTN
Column: pnas.2523901123.sapp.pdf-12-Unnamed_1

Genes (32): ACTB AHSG ALB BGN CHAD CLU COL1A1 COL1A2 COL2A1 COL3A1 COL4A5 COL5A1 COL5A2 CORO1A DCN F2 FTL GAPDH HBA1 HP LUM MEPE MPO OMD PROC PROS1 S100A8 S100A9 SERPINB1 SERPINC1 SERPINF1 SPARC
Column: pnas.2523901123.sapp.pdf-15-Unnamed_1

Genes (10): ACTN1 CLEC3B DPT F9 FGG FN1 MB MYH9 NUCB1 SPP1
Column: pnas.2523901123.sapp.pdf-16-Unnamed_1

Paper: PMC12890994
